Gene lists read by software from the paper's tables and supplementary files (Rummagene). Names were converted to human gene symbols, whatever the organism studied; row order is not kept.

Genes (7): COL3A1, FGF18, SIRT1, GAPDH, COL1A1, MMP2, MMP9
Column: ijms-26-08493.nxml-Table_1-Antibody

Paper: PMC12429144
